Source: Rummagene, which extracts columns of genes from supplementary tables. Genes are given as human symbols even where the study used another organism, and not in the table's order.

Genes (12): AKT1, APC, ARID1A, CDH1, ERBB2, FAT3, GATA3, KMT2D, MAP3K1, PIK3CA, PREX2, TP53
Column: ADVS-11-2401041-s004.pdf-16-Subtype

Genes (17): AKT1, APC, ARID1A, BRCA2, CDH1, CIC, ERBB2, FAT1, FAT3, GATA3, KMT2D, MAP3K1, NOTCH2, PIK3CA, PREX2, PTEN, TP53
Column: ADVS-11-2401041-s007.xlsx-Table_S2B-Gene

Genes (17): AKAP9, AKT1, APC, BRCA2, CDH1, CIC, ERBB2, FAT1, FAT3, GATA3, KMT2D, MAP3K1, NOTCH2, PIK3CA, PREX2, PTEN, TP53
Column: ADVS-11-2401041-s007.xlsx-Table_S2C-Gene

Genes (35): BAG2, BAG5, DAB2IP, E2F1, E2F4, EP300, ETS1, ETS2, HSF1, MDM2, MRE11, NFYA, NFYB, NFYC, NRF1, PELP1, PIN1, PLK2, RAC1, SMAD1, SMAD2, SMAD3, SMAD4, SMAD5, SMAD7, SMAD9, SNF8, SP1, SREBF2, SWI5, TOPBP1, TP53, TP63, VDR, YAP1
Column: ADVS-11-2401041-s005.xlsx-Table_S3D-ID

Genes (313): ABCB10, ACAT2, ACLY, ACSL3, ACSS2, ADGRF3, ADSL, AGA, ALG10, ALKBH3, ALOXE3, ANKRD11, ANKRD24, AP4M1, APOLD1, AQR, ARFIP2, ASB6, ATG2A, ATXN2, BBX, BET1L, BLOC1S3, BMS1, BRD9, BRWD1, BRWD3, C1orf122, C2orf42, CALM3, CCDC146, CCDC71, CCT5, CD46, CFAP418, CIAO1, CLCN6, CSAD, CSNK1G2, CYB5B, CYCS, CYP51A1, DCDC1, DCUN1D5, DDA1, DDX55, DHCR24, DHCR7, DICER1, DMTF1, DNAH6, DPM3, DPP9, DUS1L, DUSP19, EAF1, ECH1, EDC4, EFEMP2, EIF2B1, EIF3G, EIF3K, EIF6, EMD, EME2, EMG1, ENPP4, ENSA, EPN1, EXD3, EXOC3, EXOSC1, EXOSC3, EXOSC4, FASN, FBXL6, FBXO43, FBXW8, FDFT1, FDPS, FDXR, FKBP1A, FOXK2, G3BP1, GATAD1, GGCT, GLO1, GLRX5, GMEB2, GPS1, GSTA4, GTF2H3, HMGCR, HMGCS1, HMGN4, HSD17B12, HSD17B7, HSPA14, HSPA6, HSPB6, HYAL3, IDI1, IFT20, IGHMBP2, ILF2, INTS1, IPO4, ISY1-RAB43, JMJD8, JRK, JUND, KBTBD4, KCTD5, KIAA0825, KIF22, KLF6, KLHDC4, LASP1, LCMT2, LDLR, LHX2, LRRC47, LSS, LTA4H, LUC7L2, LZTFL1, MAF1, MAGOH, MAP3K10, MAP4K1, MAPDA, MASTL, MCM7, MED16, MED23, METTL17, MID1IP1, MLEC, MMAB, MORN1, MPDU1, MRPL20, MRPL21, MRPL43, MRPS15, MRPS31, MRPS34, MSMO1, MTERF4, MTHFR, MUL1, MVD, MVK, NAA20, NCOA7, NDUFS3, NDUFS7, NEU1, NFS1, NME3, NOM1, NOSIP, NOXA1, NPC1L1, NR1H2, NTHL1, NUBP1, NUDT1, NUDT16, OVCA2, PANK3, PARP2, PATL1, PCSK9, PDCD6, PDPK1, PDSS1, PHB2, PHF14, PIGG, PIN1, PLA2G6, PLEKHG2, PLEKHJ1, POLD2, POLDIP2, POLE, POLG, POLR2C, POLR2I, POLR3E, PPP2R1A, PPP2R5E, PPP6R3, PRMT5, PRPF6, PRR11, PSCA, PSMA6, PSMB3, PSMD11, PSMG3, PXMP2, RAB11A, RAB5B, RAB5C, RABEP1, RABGEF1, RAC1, RALGAPB, RBM42, RBM4B, RDH11, RER1, RFNG, RHOT2, RIC8A, ROMO1, RPF1, RPL29, RPL8, RPRD1B, RPS20, RPS21, RPS29, RPS7, RRS1, RSL1D1, RTEL1, SACM1L, SAMD10, SC5D, SCAND3, SCD, SF3A2, SHARPIN, SIRT6, SKA2, SLC25A3, SLC33A1, SLC35E2B, SLC35H1, SLC39A13, SLC52A2, SLX9, SMARCC2, SMU1, SNIP1, SNRPE, SQLE, SREBF2, SSR3, STX4, TACC3, TAF1C, TBCB, TFIP11, TIA1, TICRR, TIMM10B, TMEM129, TMEM14C, TMEM230, TMEM256, TMEM259, TMEM97, TNFAIP1, TOMM22, TOP2A, TOP3B, TPRKB, TRAPPC6A, TRIM16, TRIM41, TRIM7, TRIP13, TSC2, TSSC4, TTI1, TUFM, TYK2, UBE2G2, UBE2I, UHRF1, VMA12, VPS53, VPS9D1, WBP4, WDR24, WDR37, WDR89, WIPI1, YIPF2, YIPF4, YKT6, YME1L1, YRDC, YTHDF1, ZBTB5, ZER1, ZMYND8, ZNF251, ZNF276, ZNF3, ZNF333, ZNF416, ZNF485, ZNF513, ZNF653, ZNF7, ZNF721, ZNF740, ZZEF1
Column: ADVS-11-2401041-s005.xlsx-Table_S3E-Symbol

Genes (1861): A1BG, A4GALT, AAK1, ABAT, ABCA1, ABCA4, ABCA7, ABCA8, ABCB1, ABCB11, ABCB6, ABCC11, ABCC3, ABCC5, ABCD2, ABCD4, ABCG2, ABCG5, ABCG8, ABHD11, ABHD12, ABHD14A, ABHD2, ABL1, ABLIM1, ABR, ABTB3, ACAA2, ACACA, ACAD8, ACADM, ACAP2, ACLY, ACO2, ACOT12, ACOT2, ACOT4, ACOX1, ACOX2, ACOX3, ACSL1, ACSL5, ACTB, ACTBL2, ACTN1, ACTN4, ADAM12, ADAM19, ADAMDEC1, ADAMTS18, ADAMTS19, ADAMTS2, ADAMTS3, ADAMTS5, ADAMTS6, ADAMTSL1, ADAMTSL3, ADCY2, ADCY5, ADD3, ADGRA3, ADGRD1, ADGRE5, ADGRF1, ADGRG1, ADGRG2, ADGRG6, ADH1A, ADH4, ADH7, ADORA1, AEBP1, AFAP1, AFAP1L2, AFF1, AFF3, AFP, AGO2, AGPAT1, AGR2, AGR3, AGT, AHCY, AHCYL1, AHCYL2, AHNAK, AK2, AK3, AK5, AKAP1, AKAP13, AKAP7, AKNAD1, AKR1A1, AKT2, ALCAM, ALDH2, ALDH3B2, ALG14, AMBRA1, AMOTL2, AMPD3, ANGEL1, ANGPT4, ANGPTL4, ANK3, ANKFN1, ANKRD13D, ANKRD28, ANKRD30B, ANKRD44, ANKRD50, ANKRD55, ANO1, ANO2, ANO6, ANPEP, ANTXR1, ANTXR2, ANXA11, ANXA2, ANXA3, ANXA5, ANXA6, AP3B1, AP3S2, AP5S1, APBB2, APLF, APOA2, APOF, APPBP2, APTX, AR, ARAP3, AREL1, ARFGAP3, ARFGEF1, ARG1, ARGLU1, ARHGAP12, ARHGAP18, ARHGAP20, ARHGAP28, ARHGAP31, ARHGEF10L, ARHGEF12, ARHGEF17, ARHGEF19, ARHGEF3, ARID1B, ARID2, ARL3, ARMC2, ARPP19, ARRDC2, ARRDC4, ARSG, ART3, AS3MT, ASAP1, ASGR1, ASGR2, ASIC2, ASPA, ASPG, ASS1, ATF6, ATG3, ATG4C, ATG7, ATP10A, ATP12A, ATP1B1, ATP2B1, ATP2B4, ATP2C2, ATP6V0A4, ATP6V0C, ATP8A1, ATP8B1, AUTS2, B2M, B3GAT1, B4GALT1, B4GALT5, BAHCC1, BAIAP2L1, BANP, BBC3, BBOX1, BCAM, BCAN, BCAR3, BCAS1, BCAS3, BCL2, BCL3, BCL6, BCL9, BFSP1, BICC1, BIRC5, BLNK, BMP2K, BMPER, BNC2, BNIP1, BPHL, BRCA1, BRF1, BRIP1, BSG, BST2, BTBD3, BTBD9, BTG1, C1QTNF3, C1QTNF6, C1QTNF7, C1orf21, C1orf210, C2CD2L, C3, C6orf141, C8orf34, C9, CA12, CA13, CA3, CA8, CABIN1, CACNA1D, CACNA2D1, CACNA2D2, CACNA2D3, CACNG6, CALD1, CALML4, CALML5, CAMK2D, CAP2, CAPN13, CAPN5, CAPN8, CARD10, CARD11, CASP7, CASP8, CASP8AP2, CASR, CASZ1, CAV2, CBFA2T3, CBL, CBX2, CCDC117, CCDC125, CCDC141, CCDC171, CCDC42, CCDC57, CCDC6, CCDC63, CCDC68, CCDC69, CCDC71L, CCDC80, CCL28, CCNH, CD180, CD320, CD44, CD55, CD81, CD82, CDC14A, CDC42EP1, CDC7, CDCP2, CDH11, CDH13, CDH5, CDK14, CDKAL1, CDKN1A, CDKN2AIP, CDKN2B, CDON, CEACAM3, CELF2, CELSR2, CEMIP, CENPA, CEP112, CEP120, CEP128, CEP162, CERK, CERS1, CERS2, CES3, CGN, CGNL1, CHAT, CHD1L, CHD3, CHD9, CHMP1A, CHST11, CHST9, CHUK, CIMIP1, CISH, CKB, CLCA2, CLCF1, CLDN14, CLDN23, CLEC14A, CLEC16A, CLIC4, CLIP1, CLMN, CLPX, CLSTN1, CMAS, CMIP, CMSS1, CNGB3, CNN3, CNST, CNTN2, CNTNAP1, COBL, COL15A1, COL1A2, COL23A1, COL26A1, COL3A1, COL4A2, COL4A4, COL4A6, COL6A1, COL6A2, COL6A3, COL6A5, COL8A1, COL8A2, COLGALT2, COMMD10, COMT, COPS8, CORO2A, CORO2B, COX6C, COX7A2, COX7A2L, COXFA4, CPB2, CPEB4, CPED1, CPLX2, CPN1, CPQ, CPSF6, CPT1A, CPXM2, CRABP2, CRADD, CRAT, CRCP, CREB1, CRIP2, CRISPLD2, CRKL, CRLF3, CRMP1, CROT, CRP, CRTC3, CRY1, CRYBB3, CRYL1, CS, CSDE1, CSF2RA, CSMD1, CSMD2, CSNK1G2, CSRNP1, CTC1, CTDSPL, CTIF, CTR9, CTSB, CTSD, CTTNBP2NL, CTU1, CUBN, CUEDC1, CUX1, CXCL12, CYP17A1, CYP1B1, CYP21A2, CYP26A1, CYP27A1, CYP2A7, CYP2B6, CYP3A5, CYP4A11, CYP4F8, CYTH3, DAB2, DACT2, DAP, DAPK1, DCAF4, DCC, DCDC2, DCLK1, DCN, DCUN1D4, DDAH1, DDC, DDHD1, DDO, DEDD, DENND2A, DENND2C, DENND4C, DEPTOR, DESI2, DFFA, DGKD, DGKI, DGUOK, DHCR24, DHRS2, DHRS3, DHRS7, DHX16, DHX35, DHX40, DLC1, DLG5, DLGAP1, DMGDH, DNAH11, DNAJB6, DNAJC11, DNAJC12, DNAJC15, DNER, DNM3, DOCK4, DOCK7, DOCK9, DOK7, DPAGT1, DPP4, DPP6, DPYSL3, DRC2, DSC2, DSCAM, DST, DSTN, DUSP12, DUSP16, DUSP23, DUSP26, DYM, DYNC1I1, DYNLRB2, DYRK2, E2F3, EBAG9, ECE1, ECHDC3, ECHS1, ECI2, ECM2, EDEM1, EDNRB, EEF1B2, EEF2, EEIG2, EEPD1, EFCAB3, EFEMP1, EFHD1, EFNA5, EFR3B, EGFL6, EGFLAM, EGFR, EGR2, EI24, EIF2S2, EIF3C, EIF3D, EIF3L, EIF4EBP3, ELF3, ELL, ELL2, ELMO1, ELN, ELP3, EMILIN1, EMILIN2, EML1, EML4, ENAH, ENC1, ENG, ENO1, ENPP2, ENPP6, ENSA, ENTREP1, EPAS1, EPB41, EPB41L2, EPC1, EPHA2, EPM2A, EPS15, EPS15L1, ERC1, ERC2, ERCC6L2, ERLIN2, ERMP1, ERN1, ESAM, ESR1, ESR2, ETFA, ETFB, ETNK2, ETNPPL, EVL, EXOC4, EXOSC2, EXOSC8, EXT1, EYA2, F11R, F12, F2R, F3, FAAH, FADS2, FAH, FAHD2A, FAIM, FAIM2, FAM110C, FAM114A1, FAM117B, FAM174B, FAM20B, FAM3B, FAM53B, FAP, FARP1, FBF1, FBLN2, FBN2, FBXO31, FBXO32, FBXO7, FBXW7, FBXW8, FCER1G, FCGRT, FER, FERMT1, FEZ2, FGB, FGD4, FGD6, FGF2, FGF9, FGG, FGGY, FHIP1A, FHIP2A, FHIT, FHL2, FKBP4, FLNB, FLRT2, FLT4, FLVCR2, FMNL1, FMNL2, FMO2, FMOD, FN1, FNBP1, FNDC1, FNDC3A, FNDC3B, FOS, FOSL2, FOXD2, FOXJ3, FOXK1, FOXN1, FOXO1, FOXP1, FRAT1, FRAT2, FREM2, FRG1, FRMD4B, FRMD6, FRZB, FSTL1, FSTL4, FUNDC1, FXN, FXR1, FXYD6, FYN, FZD8, GAB2, GADD45A, GAL3ST1, GAL3ST4, GALM, GALNT11, GALNT15, GALNT16, GALNT18, GALNT7, GALNTL6, GAS2, GAS6, GAS7, GATA1, GATA6, GATAD2B, GBE1, GC, GCAT, GCLC, GCLM, GDE1, GDF10, GDF15, GDF5, GEMIN5, GFOD1, GFRA1, GGT5, GHR, GINS3, GJB1, GK2, GLA, GLB1L2, GLCCI1, GLCE, GLI2, GLI3, GLIS1, GLRB, GMFB, GNA14, GNE, GNG2, GNMT, GNPNAT1, GNS, GOLPH3L, GOT1, GOT2, GPAM, GPC6, GPD2, GPHN, GPLD1, GPM6B, GPR156, GPR157, GPR37L1, GPR39, GPRC5C, GPRIN3, GPT, GPT2, GPX3, GPX4, GPX7, GRAMD1A, GRAMD1B, GREB1, GREM2, GRHPR, GRIA4, GRIK4, GRM4, GSE1, GSTA1, GSX1, GTF2IRD2, GTF3C4, GULP1, GXYLT2, GYPC, HABP2, HAGH, HAL, HAND2, HBEGF, HDAC11, HDAC4, HDAC7, HEMK2, HERC1, HES1, HGD, HIBADH, HIF1A, HIPK1, HIVEP1, HIVEP2, HMBOX1, HMCES, HMCN2, HMGCL, HMGN3, HNF1A, HNRNPLL, HOMER1, HOXC10, HOXC13, HPGD, HRAS, HS3ST3A1, HS3ST5, HS6ST2, HSD11B2, HSD17B11, HSD17B2, HSD17B8, HSF2, HSF2BP, HSPA12B, HSPB8, HTRA1, HUNK, HYAL3, ICAM3, ICAM4, ICAM5, ID4, IDH1, IFNK, IFRD2, IFT122, IGDCC4, IGF1, IGF2R, IGFBP3, IGFBP4, IGFBP7, IGSF10, IGSF3, IGSF8, IKBKB, IKBKG, IL17D, IL17RA, IL17RB, IL17RD, IL1R1, IL6ST, ILF3, IMP4, INF2, INHBB, INMT, INTU, IPO13, IPO5, IQSEC3, IRAK2, IRF2BP2, IRF2BPL, IRF4, IRF8, IRS2, IRX5, ISG20, ISLR, ISOC1, ITFG2, ITGA10, ITGA2, ITGA9, ITGB1, ITGB3, ITGB5, ITIH1, ITIH2, ITM2C, ITPR1, JAG1, JAK2, JARID2, JAZF1, JPH4, JUNB, KALRN, KANK1, KAT2B, KAT6B, KATNAL1, KAZN, KCNH2, KCNK2, KCNMA1, KCNQ5, KCNT2, KCTD15, KCTD3, KDM2A, KDM7A, KDR, KHDRBS3, KHK, KIAA0513, KIAA1614, KIF1B, KIF26B, KIF3B, KIF5C, KIFAP3, KIFC1, KIFC3, KIRREL3, KLC1, KLF10, KLF2, KLF3, KLHL26, KLKB1, KMO, KNG1, KPNA2, KRAS, KRR1, KRT13, KRT15, KRT18, KRT19, KRT23, KRT78, KRT8, KRT86, KSR1, KSR2, KXD1, KYNU, LAMA4, LAMA5, LAMB1, LAPTM4A, LAX1, LBP, LCLAT1, LCN2, LCOR, LDAH, LDB2, LDLRAD4, LEKR1, LEPR, LGALS8, LGALS9, LGALSL, LGI4, LGR6, LHFPL2, LHX6, LIFR, LIMA1, LIMD1, LIMS1, LIMS2, LIPC, LMAN2L, LMCD1, LMOD3, LNPEP, LNX1, LNX2, LONP2, LOXL2, LPP, LRCH1, LRCH3, LRFN2, LRG1, LRIG1, LRIG3, LRP1, LRP4, LRPPRC, LRRC17, LRRC49, LRRC52, LRRC69, LRRC8E, LRTM1, LSM14A, LSM4, LTA4H, LTBP1, LTF, LUM, LUZP1, LYN, LYPLAL1, LYST, LZTS2, MACF1, MAGI1, MAMDC2, MAML2, MAML3, MAN1A1, MAOA, MAP2K4, MAP2K6, MAP2K7, MAP3K5, MAP3K7, MAP4, MAP4K4, MAP6, MAP6D1, MAPK14, MAPKAP1, MAPKAPK2, MAPT, MARK1, MARK2, MARVELD1, MAST4, MASTL, MAT1A, MAX, MB, MBD3L2, MBNL1, MBNL2, MBP, MCM3, MCTP2, MCU, MCUR1, MDM2, ME3, MED12L, MED13L, MED24, MED4, MEF2C, MEGF11, MEGF9, MEIS1, METTL24, METTL2A, MEX3C, MFGE8, MFN1, MGA, MGAT5, MGMT, MGST1, MICAL2, MICAL3, MICALL1, MICB, MIDN, MITF, MKLN1, MKNK2, MLF2, MLPH, MLXIPL, MME, MMP19, MNMIP1, MOCS1, MOCS2, MOV10, MOXD1, MPDZ, MPZL2, MR1, MRC2, MREG, MRFAP1, MRPL19, MRPL22, MRPL33, MRPL43, MRPS18A, MRPS22, MTA1, MTCL1, MTDH, MTHFD1, MTHFD1L, MTSS1, MTUS1, MUSK, MYB, MYBBP1A, MYBPC1, MYCBPAP, MYD88, MYF6, MYH10, MYH13, MYH9, MYL12B, MYO16, MYO1E, MYO3A, MYO5B, MYO5C, MYO6, MYOCD, MYOF, MYOG, MYOM2, MYOT, MYT1L, N4BP3, NAGLU, NAGS, NAT2, NAV1, NAV2, NAV3, NBEA, NBN, NBPF1, NBPF3, NBPF8, NCKAP5, NCOA2, NCOA7, NCOR2, NDRG1, NDRG2, NDST1, NDUFS1, NDUFS2, NEDD4L, NEGR1, NEIL2, NEK10, NEK7, NEK8, NEK9, NFATC2, NFE2L1, NFE2L2, NFIC, NFIL3, NFKB1, NFKBIA, NGEF, NHEJ1, NHS, NID2, NKD2, NKIRAS1, NLN, NLRP3, NME1, NMNAT2, NNMT, NOG, NPAS2, NPLOC4, NQO1, NQO2, NR1H4, NR1I3, NR2F6, NR3C1, NRAP, NRG1, NRIP1, NRXN3, NSMCE1, NSMF, NT5C2, NT5E, NT5M, NTF3, NTM, NTN1, NUAK1, NUDT12, NUDT7, NUP155, NUP210, NVL, NXN, OAF, ODF1, OGN, OLFML1, OLFML2A, OPA3, OPCML, OPTN, OR6B3, OSBPL1A, OSBPL7, OSGIN1, OVGP1, OXA1L, OXTR, P2RX4, P3H2, PABPC1, PADI1, PADI2, PAG1, PAH, PAK2, PALLD, PANK1, PANK2, PANK3, PAPPA2, PAPSS1, PARD3, PARD6B, PARP16, PARP8, PARVA, PAWR, PBX1, PCCA, PCK1, PCMT1, PCOLCE2, PCP4L1, PCSK6, PCTP, PCYT1A, PDCD10, PDCL3, PDE10A, PDE11A, PDE2A, PDE3A, PDE4C, PDE4D, PDE8B, PDHA1, PDK4, PDP2, PDZK1, PDZRN3, PELO, PELP1, PER1, PEX14, PEX26, PFKFB3, PGM5, PGPEP1, PGR, PGRMC1, PGRMC2, PGS1, PHACTR1, PHAX, PHC2, PHF14, PHF21B, PHF5A, PHLDB1, PHLPP1, PI15, PI4K2A, PICALM, PIGB, PIK3AP1, PIK3CB, PIM3, PIP, PISD, PITPNB, PITRM1, PITX2, PJA2, PKIB, PKN1, PKNOX1, PLA2G6, PLCE1, PLCL1, PLD1, PLEKHA2, PLEKHA5, PLEKHA6, PLEKHA7, PLEKHA8, PLEKHF1, PLEKHG1, PLEKHG3, PLEKHH2, PLG, PLIN2, PLK3, PLOD2, PLRG1, PLSCR1, PLSCR4, PLXNC1, PMCH, PMEPA1, PMPCA, PNPLA7, PODXL, POLR1D, POLR2E, POLR3B, POLRMT, POMGNT2, PON1, POSTN, PPARA, PPCDC, PPFIBP1, PPIA, PPIB, PPL, PPM1H, PPP1R12A, PPP1R12B, PPP1R2, PPP1R21, PPP1R3C, PPP2R5A, PPP2R5C, PRDM1, PRDM2, PRDX6, PRELP, PREP, PREX2, PRF1, PRICKLE1, PRIMA1, PRKAA2, PRKAB2, PRKAG2, PRKAR2A, PRKAR2B, PRKCA, PRKCB, PRKCD, PRKCE, PRKCZ, PRKD1, PRKD3, PRLR, PROC, PROM1, PROS1, PROZ, PRPF6, PRPS2, PRRG1, PRRX1, PRSS23, PSD2, PSEN2, PSMA1, PSMB10, PSMC4, PSMD13, PSMD7, PTBP1, PTBP2, PTDSS2, PTGDS, PTGES, PTGFRN, PTK2B, PTK7, PTMA, PTOV1, PTP4A2, PTPN1, PTPN14, PTPN22, PTPRD, PTPRF, PTPRG, PTPRM, PTPRS, PTPRU, PWWP2B, PXDN, PXK, PXYLP1, QPCT, QPRT, QTGAL, RAB26, RAB2A, RAB30, RAB31, RAB43, RAB44, RAB6B, RAB9A, RABEP1, RABGEF1, RABGGTB, RAD51D, RADIL, RAI1, RAI2, RALGPS2, RALY, RAMP2, RAP1A, RAP1GAP, RAP1GAP2, RAP2B, RAPGEF4, RAPGEFL1, RARA, RASA3, RASEF, RASGEF1B, RASGRF1, RASSF3, RB1, RB1CC1, RBBP8, RBM25, RBM4, RBMS1, RBPJ, RBPMS, RCAN1, RCHY1, RCN1, RDH5, RECK, REEP5, RERE, RERG, RET, RFC1, RFC5, RFTN1, RFX3, RGL1, RGMA, RGPD6, RGS3, RGS6, RGS7, RHBDD1, RHBDL2, RHOB, RHOBTB1, RHOH, RMND5B, RNASE11, RNF207, RNF5, RNF7, RNLS, RNMT, RNPEP, ROBO2, ROCK2, ROR1, ROR2, RORA, RORC, RPE, RPH3AL, RPL15, RPL3, RPS16, RPS23, RPS27L, RPS3, RPS6KA3, RRAS2, RRBP1, RSAD2, RTN4, RUNDC3A, RUSC2, RXFP2, RXRB, RYR2, RYR3, S1PR1, S1PR3, S1PR5, SAA1, SAA2, SAA4, SALL1, SALL4, SAMD4A, SAR1B, SASH1, SC5D, SCAF11, SCAP, SCARA5, SCARB1, SCARB2, SCD5, SCGB1A1, SCGB3A1, SCML4, SCNN1B, SCOC, SCUBE1, SCYL1, SCYL3, SDC3, SDC4, SDK1, SDS, SDSL, SEC13, SEC14L2, SEC14L4, SEC24B, SEC24D, SEL1L, SEL1L3, SEMA3C, SEMA3E, SEMA3F, SEMA4A, SEMA4B, SEMA4G, SEMA5A, SEMA6A, SENP6, SEPHS2, SERBP1, SERF2, SERPINA1, SERPINA11, SERPINA3, SERPINA6, SERPINB1, SERPINB9, SERPINC1, SERPIND1, SERPINE1, SERPINE2, SETBP1, SF3B1, SFRP1, SFTPB, SFXN1, SFXN2, SGIP1, SGK1, SGMS1, SH2D4A, SH3BGRL, SH3BP4, SH3BP5, SH3GL1, SH3GL2, SH3GLB1, SH3PXD2A, SHPRH, SIGMAR1, SIPA1L1, SIPA1L3, SIRT3, SIRT7, SKAP2, SLC12A4, SLC12A8, SLC13A4, SLC16A2, SLC16A6, SLC16A9, SLC19A2, SLC20A2, SLC22A1, SLC22A23, SLC22A4, SLC22A6, SLC25A12, SLC25A13, SLC25A15, SLC25A19, SLC25A26, SLC25A30, SLC25A42, SLC26A8, SLC27A2, SLC27A6, SLC28A3, SLC29A1, SLC2A1, SLC30A5, SLC33A1, SLC35D1, SLC35F3, SLC35G1, SLC38A1, SLC38A12, SLC38A3, SLC39A7, SLC39A8, SLC40A1, SLC44A1, SLC6A2, SLC7A1, SLC7A10, SLC7A11, SLC7A14, SLC7A8, SLC8A1, SLC9A8, SLCO2A1, SLCO2B1, SLIT2, SLITRK4, SLPI, SLX4IP, SMAD1, SMAD5, SMAD7, SMARCA2, SMARCA4, SMARCD3, SMARCE1, SMG6, SMOC1, SMOC2, SMOX, SMPD3, SMTN, SMYD3, SNCAIP, SNED1, SNN, SNX24, SNX29, SNX3, SOCS7, SOD1, SORBS3, SORCS2, SOX11, SOX3, SOX5, SPHKAP, SPIRE2, SPN, SPO11, SPOCK1, SPON1, SPOP, SPP2, SPPL2A, SPRED1, SPRED2, SPRY2, SPTLC1, SPTLC2, SPTY2D1, SREBF1, SRGAP1, SRGAP2, SRP9, SRSF1, SRSF2, SS18, SSBP1, SSH1, SSR3, ST3GAL1, ST3GAL5, ST6GALNAC6, STAC2, STAG1, STAMBPL1, STARD13, STAT2, STAT3, STAT5B, STC1, STC2, STEAP3, STK24, STK3, STK35, STK39, STMND1, STUB1, STXBP6, SUCLG2, SULF2, SULT1A1, SVIL, SYBU, SYNE1, SYNJ2, SYNPO, SYT1, SYT12, SYT6, SYTL2, SYTL4, SYTL5, TAB2, TACC1, TACC2, TAMM41, TANC1, TAT, TBC1D22A, TBC1D4, TBCE, TBL1X, TBX3, TCF12, TCF23, TCF4, TCOF1, TDRD1, TEAD1, TEC, TECTA, TEF, TEFM, TENM2, TENM3, TENM4, TERT, TET2, TF, TFAM, TFAP2C, TFF1, TFF3, TFPI2, TG, TGFB2, TGFBI, TGFBR3, TGFBRAP1, THADA, THBD, THBS2, THBS4, THEMIS, THOC2, THSD4, TIA1, TIAM2, TIMP3, TIPE3, TJP1, TLE1, TLE3, TLL1, TLN2, TM4SF1, TM4SF4, TM7SF2, TM9SF2, TMCC3, TMCO4, TMED10, TMEM106B, TMEM14C, TMEM247, TMEM260, TMEM45B, TMEM64, TMEM87A, TMOD1, TMPRSS11E, TMPRSS2, TMT1A, TMTC2, TNFAIP2, TNFRSF11B, TNFSF10, TNIP3, TNK2, TNKS2, TNPO2, TNR, TNRC18, TNS1, TNS3, TOM1L2, TOMM40L, TOP1, TOP2B, TP53, TP53I11, TP63, TPD52L1, TPM3, TPRG1, TPRN, TRAF3IP2, TREH, TRERF1, TRIM11, TRIM32, TRIM55, TRIM72, TRIP10, TRIP4, TRIQK, TRPC7, TRPS1, TSGA13, TSHZ2, TSPYL1, TTC14, TTC27, TTF2, TTLL5, TTPA, TTR, TUBA1C, TUBB8, TUFT1, TUSC1, TWIST2, TXLNB, TYMP, TYW1, UBB, UBE2R2, UBE4B, UBL3, UBR5, UBTD2, UBXN2A, UGP2, UGT1A10, ULK4, UMPS, UNC13D, UROC1, USP1, USP10, USP24, USP36, USP4, USP7, UST, UTRN, UTS2, UVRAG, VAMP5, VASN, VCL, VCPIP1, VEGFA, VEPH1, VKORC1, VLDLR, VPS13B, VPS37B, VPS37C, VTCN1, VWA2, VWF, WDR26, WDR81, WDR83, WEE1, WIPI1, WNT10B, WT1, WWP1, WWP2, XDH, XPNPEP1, XPR1, XRCC5, YBX3, YPEL2, YTHDC1, ZBP1, ZBTB20, ZBTB37, ZBTB40, ZC2HC1C, ZC3H12C, ZC3H4, ZC3H7B, ZC3HC1, ZCCHC10, ZCCHC8, ZDHHC1, ZFAND3, ZFHX3, ZFP36L1, ZFPM1, ZHX3, ZKSCAN2, ZMAT4, ZMYND8, ZNF106, ZNF146, ZNF217, ZNF281, ZNF358, ZNF366, ZNF385A, ZNF423, ZNF503, ZNF507, ZNF536, ZNF552, ZNF566, ZNF600, ZNF608, ZNF644, ZNF704, ZNF804A, ZNF827, ZNHIT6, ZNRF2, ZSWIM2
Column: ADVS-11-2401041-s005.xlsx-Table_S3G-ID

Genes (69): AIRE, BCL6, CEBPA, CEBPB, CEBPD, CEBPE, CRX, DBP, ELF1, EN1, ESRRA, ESRRB, ESRRG, FOXJ3, FOXO1, GATA3, GATA5, GATA6, GFI1, HLF, HMGA2, HMX1, HMX3, HNF1A, HNF1B, HOXA13, HOXA4, HOXB13, HOXC10, HOXC13, HOXD13, HOXD9, IRF1, IRF2, IRF3, IRF7, IRF9, IRX4, LHX2, LHX6, MAFB, MGA, NFATC1, NFIL3, NFYA, NR2F1, NR2F2, NR4A2, NRF1, PAX4, PBX1, PRDM1, RARA, RARG, RORA, SOX15, SPI1, SRF, STAT3, STAT5A, STAT5B, TAL1, TBX4, TCF3, TEF, THRA, VDR, VSX2, ZSCAN4
Column: ADVS-11-2401041-s003.xlsx-Table_S4B-Gene_Symbol

Genes (19): AKR1B1, AKR1C1, AKR1C2, AKR1C3, COMT, CYP19A1, CYP3A5, CYP7B1, HSD11B1, HSD17B1, MED1, REST, SCARB1, SRD5A3, TSPOAP1, UGT1A10, UGT1A3, UGT2B15, UGT2B4
Column: ADVS-11-2401041-s002.xlsx-Table_S5C-Gene_Symbol

Genes (14): ACAA1, ATP5MF, ATP5PO, BDH2, COX6C, DLST, IDH3B, IDH3G, LRPPRC, NDUFA7, NDUFB1, NDUFS7, SUCLA2, TIMM8B
Column: ADVS-11-2401041-s001.xlsx-Table_S6A-Gene_Symbol

Genes (13): ACAT1, ADH7, BDH2, CA4, CBR1, COX17, COX6C, CPT1A, GRHPR, HCCS, IDH3B, NDUFS7, SUCLG1
Column: ADVS-11-2401041-s001.xlsx-Table_S6B-Gene_Symbol

Genes (15): ABCB6, BHLHE40, CHPF2, CP, CXCR4, EXT1, ME2, NCAN, PKM, PPIA, S100A4, SERPINE1, SOX9, SPAG4, STMN1
Column: ADVS-11-2401041-s001.xlsx-Table_S6C-Gene_Symbol

Genes (18): AHNAK, BCL2L1, BHLHE40, CD48, CISH, COCH, FURIN, HOPX, IL18R1, MAP3K8, MUC1, POU2F1, PTH1R, RNH1, S100A1, SELL, TGM2, TLR7
Column: ADVS-11-2401041-s001.xlsx-Table_S6D-Gene_Symbol

Paper: PMC11633542
